Paper: PMC12520545
Gene lists read by software from the paper's tables and supplementary files (Rummagene). Names were converted to human gene symbols, whatever the organism studied; row order is not kept.

Column: ADVS-12-e04109-s007.xlsx-Sheet1-Unnamed_1
Genes (939): AAAS, AANAT, ABCB10, ABCC2, ABCD4, ABCG1, ABHD12, ABHD17B, ABHD6, ABITRAM, ABTB1, ACAD8, ACBD6, ACE, ACOX3, ACP6, ACTR5, ADAMTS6, ADAP2, ADCK1, ADCY7, ADPGK, AEN, AFAP1L1, AHCYL2, AHSA1, AK5, AKR1A1, AKR1B1, ALAS1, ALDH1L1, ALDH3A1, ALS2CL, AMACR, AMPD1, ANAPC5, ANKEF1, ANKRA2, ANKRD24, ANKRD36, ANXA1, ANXA11, ANXA3, ANXA4, AP2B1, AP2M1, APEH, APLN, APOE, AQP3, AREG, ARF3, ARHGAP1, ARHGAP17, ARHGAP24, ARHGEF19, ARHGEF3, ARL16, ARMC7, ARPC1B, ARPC5, ARRDC3, ARSG, ASCC1, ASCC2, ASPG, ASPH, ASPRV1, ASXL3, ATAD3A, ATG13, ATG16L1, ATG5, ATG9B, ATMIN, ATOH8, ATP5F1B, ATP6V0A1, ATP6V1A, ATRIP, B3GAT1, B4GALT1, B4GALT3, BAG1, BAX, BBS7, BCAP31, BCL2L2-PABPN1, BDH1, BDNF, BEST1, BEST2, BFSP1, BHLHE40, BLMH, BLOC1S2, BLVRA, BPNT2, BRSK2, BSDC1, BSPRY, BTBD6, BTG2, BUB1, BUD23, C4A, CA12, CACNA1B, CACNB3, CALR, CAMLG, CAPN9, CAPNS1, CARD6, CARD8, CASP7, CASP9, CBLN3, CC2D1B, CCDC136, CCDC28A, CCDC28B, CCDC74A, CCDC74B, CCDC81, CCN2, CCNB1, CCNH, CCNI2, CCT3, CD24, CD55, CD9, CDADC1, CDC123, CDC42SE1, CDC45, CDCA4, CDCA7L, CDH26, CDK2AP2, CDKN2C, CENPA, CENPC, CENPK, CEP76, CEP95, CERS4, CETN2, CFAP43, CFAP70, CHEK2, CHGA, CHMP7, CHRNA10, CHST1, CHST14, CIRBP, CKMT1B, CLASRP, CLCN4, CLEC18B, CLIC2, CLN5, CMTM6, CMTR2, CMYA5, CNN2, CNP, CNPPD1, COBL, COG1, COG8, COL15A1, COLGALT1, COMMD8, COMMD9, COPG1, COPG2, CORO2B, CORO6, COX11, CPNE2, CREB5, CREG1, CRIP2, CRYBB3, CSK, CSPP1, CSRNP2, CSTF2, CTNNAL1, CTPS2, CWC25, CXXC5, CYP20A1, CYP26A1, CYP27A1, CYP2D6, CYP3A5, CYP4F2, CYP51A1, CYTH1, DCAF13, DCHS2, DCK, DCTN2, DDX28, DEGS1, DHCR24, DHODH, DHRS13, DHX29, DHX32, DIO1, DIO2, DIO3, DKK3, DLST, DMGDH, DNAAF10, DNAH1, DNAH2, DNAH5, DNAJA1, DNAJA4, DNAJC11, DNAJC17, DNAJC7, DNAJC9, DOLK, DPF1, DPH7, DPP4, DRC4, DSN1, DTNA, DYNC1I1, DYNC2I2, DYNC2LI1, DYRK3, DZANK1, E2F2, E2F7, ECT2, EEF1B2, EEF1D, EEIG2, EFHC1, EFNA1, EHMT2, EIF2AK3, EIF2B3, EIF2B4, EIF3C, EIF3CL, EIF3F, EIF3I, EIF3M, EIPR1, ELAC1, ELAC2, ELOA, ELOVL6, EMILIN1, ENO2, ENPP5, ENSA, ENTR1, EPB41L2, EPCAM, EPHX1, EPOR, EPS15, ERAP2, ERCC6, ERGIC3, ERMP1, ERO1B, ETFDH, EVC, EVL, EXOSC7, EXTL2, EYA2, EZH2, FAHD2B, FAM117A, FAM24B, FAM81A, FBL, FBLN7, FBXO17, FBXO4, FDFT1, FEN1, FER1L5, FHIP1B, FIBIN, FICD, FKBP4, FLACC1, FLT4, FOLH1, FOSL1, FOXJ3, FRMPD2, FST, G3BP2, G6PD, GABRB3, GALNS, GALNT18, GANC, GATA5, GCH1, GJA5, GJB7, GLOD4, GLRX3, GM2A, GMDS, GMPPB, GNAL, GOLM2, GORAB, GPATCH3, GPATCH4, GPC3, GPHRB, GPR156, GPR162, GPX1, GPX2, GPX3, GPX4, GPX6, GRHL3, GRK3, GRTP1, GSDME, GSTO1, GTF2H3, GTF3A, GUSB, GXYLT2, HACD2, HAPLN3, HDAC1, HDAC3, HDAC7, HDGF, HDGFL3, HES5, HEXA, HEYL, HINT1, HIRIP3, HLA-E, HMGCL, HMGXB4, HNRNPUL1, HOXA11, HSD17B12, HSPA14, HSPA1L, HSPA6, HSPB9, HTATIP2, HTATSF1, HTRA2, IDH3B, IFFO1, IFT20, IFT56, IGDCC3, IKZF4, IL20RB, IL21R, IL27RA, ING4, INPP5A, INSC, INTS10, INTS9, IP6K1, IPO5, IQCB1, IQCC, IQCJ-SCHIP1, IRAK2, IRX6, ISYNA1, IVD, JAGN1, JRKL, KCMF1, KCNH2, KCTD16, KCTD18, KCTD5, KDM4D, KHDRBS3, KHNYN, KIF3C, KLC4, KLHL10, KLHL12, KPNA2, KRT17, KRT222, KYAT1, L3MBTL4, LAPTM4A, LAS1L, LAT, LAYN, LCN15, LEFTY1, LEO1, LGMN, LIMD1, LPCAT1, LRRC39, LRRC40, LRRC42, LRRC47, LRRC59, LRRFIP1, LYAR, LZIC, LZTR1, MACO1, MACROD2, MAD2L2, MAGED2, MAPK12, MAPK8IP1, MARS2, MCFD2, MCM2, MCOLN3, MDH1, MED27, MEF2A, MELK, MICU1, MIS18A, MITF, MKLN1, MKRN1, MLEC, MMD2, MOB4, MOCS3, MPPE1, MPZ, MRPL43, MRPL51, MRPL9, MRPS22, MSRB1, MT1G, MT1H, MTERF1, MTG2, MTHFD2, MTIF2, MTMR10, MTMR4, MTUS2, MUC20, MYO19, MYPN, NAA60, NADK2, NAGK, NAGLU, NAP1L1, NAP1L4, NASP, NCBP1, NCDN, NCK1, NDUFS2, NECTIN4, NEFL, NFASC, NFKBIA, NGDN, NGLY1, NISCH, NKIRAS2, NKX1-2, NME1-NME2, NME6, NME7, NME9, NONO, NOS1AP, NOTCH4, NOX1, NPHP1, NPTN, NR2F6, NRDC, NSL1, NSUN4, NT5C3B, NT5DC2, NUDC, NUF2, NUP85, OCLN, ODAD4, OIP5, OMA1, ORC1, OSBP2, OSBPL2, OSCP1, OSTC, OSTF1, OTOP2, OTUB2, OVGP1, P3H1, P4HA3, PABIR2, PABPC1, PABPC3, PADI2, PADI3, PAMR1, PANK2, PAOX, PAQR8, PARD6G, PARL, PARVB, PCID2, PCMT1, PCSK6, PDC, PDCD4, PDCL, PDE10A, PDE9A, PDHB, PDRG1, PDSS1, PERP, PFKFB3, PGM1, PHACTR1, PHF19, PI4K2A, PIGB, PIK3IP1, PIM2, PIP4P1, PJA2, PKIB, PLA2G4C, PLAAT1, PLAC8L1, PLAUR, PLCL1, PLD2, PLSCR1, POGK, POLR2H, POLR2M, POLR3E, POLR3H, POP5, PPA2, PPARG, PPFIBP2, PPM1A, PPP1CB, PPP2R3C, PPP2R5A, PPP2R5D, PPP3CB, PPP3R1, PRCP, PRDM13, PRDX6, PRELID1, PRELID3A, PRIMPOL, PRMT2, PRPF18, PRPS2, PRPSAP2, PRSS27, PSAPL1, PSEN1, PSMA5, PSMC5, PSMD6, PSTPIP2, PTAFR, PTCD3, PTGER2, PTGES3, PTPN2, PTPRH, PTPRN2, PTPRU, PYGO2, QRICH1, QTMAN, RAB11A, RAB20, RAB24, RAB5B, RABEP1, RABEPK, RABGGTB, RAD51AP1, RALA, RALGDS, RAP1A, RASAL1, RASGEF1B, RASL10B, RASL11B, RASSF1, RASSF4, RBM23, RCBTB2, RDM1, RELL1, REN, RENBP, RER1, RFPL2, RFXAP, RGL2, RHPN2, RILPL2, RIOK2, RIPOR1, RIPOR2, RMND1, RNF114, RNF123, RNF141, RNF145, RNF146, RNF167, RNF34, RNF43, RNH1, RPL11, RPS6KC1, RRAD, RRP15, RUBCN, RUNDC3B, RUVBL1, RUVBL2, RWDD2B, RXYLT1, RYR2, SACK1D, SAE1, SAMD13, SAMD4B, SANBR, SAR1B, SCARA5, SCARB1, SCFD2, SCG5, SDC2, SDHB, SEC31A, SEC61A2, SECISBP2, SELENOF, SELENOI, SELENOK, SELENOM, SELENON, SELENOO, SELENOP, SELENOS, SELENOT, SELENOV, SELENOW, SEMA3E, SEMA4A, SEMA4F, SEPHS2, SEPTIN4, SERPINI1, SESN1, SFRP4, SGMS1, SH3BGR, SH3BP5L, SH3GL3, SHBG, SIRAL1, SIRT3, SIRT4, SKAP2, SLC12A4, SLC13A4, SLC25A19, SLC25A24, SLC25A36, SLC25A38, SLC25A4, SLC2A8, SLC31A1, SLC35B1, SLC35B3, SLC35G2, SLC39A6, SLC3A2, SLC46A3, SLC4A1AP, SLCO6A1, SMAGP, SMARCD1, SMIM43, SMPD1, SMPDL3B, SMYD2, SNAP91, SNAPC2, SNTG2, SNUPN, SNX1, SNX14, SNX3, SNX33, SNX5, SNX7, SORBS2, SORD, SOWAHB, SOWAHD, SP110, SPAG1, SPATA20, SPATS2, SPATS2L, SPDL1, SPEF1, SPEF2, SPP2, SPRY2, SPSB2, SPTBN5, SQOR, SRSF11, SSTR3, STAB1, STAT4, STK16, STK24, STK36, STN1, STOML1, STOX1, STRIP1, STRN3, STRN4, STS, STX17, STX18, STX2, STX3, STX8, STXBP2, STXBP3, STXBP5L, SULT1C2, SUMF1, SURF2, SUSD1, SWSAP1, SYCP2L, SYN3, SYS1, TAF7L, TAF9, TAGLN, TAX1BP1, TBC1D8, TBX18, TCEA1, TCEANC, TCF25, TCFL5, TDP1, TEAD3, TESK1, TF, TFDP2, TFE3, THAP11, THAP3, THAP6, TIGD2, TIGD3, TIGD6, TIMM44, TIPARP, TK2, TLE5, TLR1, TMC7, TMCC1, TMED9, TMEM100, TMEM107, TMEM121B, TMEM182, TMEM186, TMEM229B, TMEM236, TMEM50B, TMEM51, TMEM63B, TNFSF12, TOE1, TOM1, TOMM22, TOMM34, TOR3A, TPH1, TRABD, TRAP1, TRIM59, TRPV4, TSEN2, TSNAXIP1, TSPAN14, TTC17, TTC38, TTC4, TTLL1, TTLL6, TVP23B, TXNL4B, TXNRD1, TXNRD2, TXNRD3, TYW1B, TYW3, UBE2L3, UBE3C, UBE4A, UBR7, UBTD2, UBTF, UBXN2A, UBXN2B, UCHL1, UCHL3, UCP3, UFD1, UGT8, UHRF2, ULBP3, USF1, USP18, USP2, USP39, VAPA, VASH2, VIM, VOPP1, VPS16, VPS33A, VPS39, VRK3, VTI1B, VWA5A, WBP11, WDR24, WDR44, WDR55, WDR70, WIPI1, WRAP73, XAB2, XRCC6, XRRA1, YWHAB, ZBTB26, ZBTB42, ZC3H15, ZDHHC16, ZFYVE19, ZFYVE21, ZKSCAN4, ZMYND19, ZNF155, ZNF16, ZNF174, ZNF22, ZNF226, ZNF25, ZNF273, ZNF285, ZNF300, ZNF322, ZNF34, ZNF358, ZNF436, ZNF438, ZNF460, ZNF469, ZNF484, ZNF488, ZNF530, ZNF561, ZNF568, ZNF572, ZNF581, ZNF582, ZNF586, ZNF75D, ZNF764, ZNF773, ZNF776, ZNF792, ZNF829, ZNF853, ZNG1F, ZSCAN32, ZYG11A

Column: ADVS-12-e04109-s005.xlsx-HEK_293T_cell-DDA
Genes (44): ADCK1, AMACR, CHRNA10, DIO1, DIO2, DIO3, GJA5, GPX1, GPX2, GPX3, GPX4, HES5, HTATIP2, MSRB1, PRMT2, PTCD3, RAB20, RAB24, RASSF1, RUVBL2, SCARB1, SELENOF, SELENOH, SELENOI, SELENOK, SELENOM, SELENON, SELENOO, SELENOP, SELENOS, SELENOT, SELENOV, SELENOW, SEPHS2, SESN1, SULT1C2, THAP6, TMEM51, TOE1, TTC38, TXNRD1, TXNRD2, UHRF2, VTI1B

Column: ADVS-12-e04109-s005.xlsx-A549_cell-DDA
Genes (47): ADAMTS6, APLN, BLOC1S2, CCN2, DIO1, DIO3, FAM117A, GMDS, GPX1, GPX2, GPX4, INPP5A, KCMF1, KCTD5, MMD2, MSRB1, MT1G, NDUFS2, P4HA3, PTCD3, RAB11A, RAB5B, RAD51AP1, RUBCN, SELENOF, SELENOH, SELENOI, SELENOK, SELENOM, SELENON, SELENOO, SELENOP, SELENOS, SELENOT, SELENOV, SELENOW, SEPHS2, SLC2A8, SP110, TMCC1, TMEM268, TOE1, TSPAN14, TXNRD1, TXNRD2, ZNF75D, ZNF776

Column: ADVS-12-e04109-s005.xlsx-HepG2_cell-DDA
Genes (64): ABCD4, ABHD6, ADAMTS6, ADAP2, ATP6V0A1, C6orf120, CNP, COLGALT1, CYP26A1, CYTH1, DHX29, DIO1, DIO2, DIO3, DYNC2LI1, E2F2, EIF3F, GMPPB, GPR162, GPX1, GPX2, GPX4, GPX6, GSDME, GXYLT2, HTATIP2, LCN15, LGMN, MCM2, MPPE1, MSRB1, MT1G, NCK1, NT5DC2, OIP5, OTUB2, PADI3, RAB20, RGL2, RUBCN, SELENOF, SELENOH, SELENOI, SELENOK, SELENOM, SELENON, SELENOO, SELENOP, SELENOS, SELENOT, SELENOV, SELENOW, STN1, STXBP5L, THAP11, TSPAN14, TVP23B, TXNRD1, TXNRD2, UGT8, WDR24, WIPI1, XRCC6, ZFYVE19

Column: ADVS-12-e04109-s005.xlsx-MCF7_cell-DDA
Genes (70): ADAMTS6, ADAP2, AMACR, AQP3, B3GAT1, BLOC1S2, CCN2, CDCA4, CYP26A1, CYTH1, DIO1, DIO3, FAHD2B, FST, GPATCH4, GPX1, GPX2, GPX4, GPX6, GSDME, HES5, INPP5A, KCMF1, KCTD5, L3MBTL4, LGMN, LZTR1, MCM2, MSRB1, MT1G, MYO19, NCK1, NECTIN4, NT5DC2, OIP5, PADI3, POLR2H, PPP3CB, RAD51AP1, RALGDS, RASL11B, RMND1, RNF34, SCARB1, SELENOF, SELENOH, SELENOI, SELENOK, SELENOM, SELENON, SELENOO, SELENOP, SELENOS, SELENOT, SELENOV, SELENOW, SLC25A19, SMCO4, SNX33, SOWAHB, SPSB2, SPTBN5, STXBP5L, SUMF1, TDP1, TSPAN14, TXNRD1, TXNRD2, ZNF829, ZSCAN32

Column: ADVS-12-e04109-s004.xlsx-Brain-DDA; ADVS-12-e04109-s004.xlsx-Spleen-DDA
Genes (14): AVPR2, GPX1, GPX2, SELENOH, SELENOI, SELENOK, SELENOM, SELENON, SELENOO, SELENOS, SELENOT, SELENOV, SELP, SEPHS2

Column: ADVS-12-e04109-s004.xlsx-Heart-DDA; ADVS-12-e04109-s004.xlsx-Liver-DDA; ADVS-12-e04109-s004.xlsx-Testis-DDA
Genes (13): AVPR2, GPX1, GPX2, SELENOH, SELENOI, SELENOK, SELENOM, SELENON, SELENOO, SELENOT, SELENOV, SELP, SEPHS2

Column: ADVS-12-e04109-s004.xlsx-Kidney-DDA
Genes (14): AVPR2, GPX1, GPX2, GPX3, SELENOH, SELENOI, SELENOK, SELENOM, SELENON, SELENOO, SELENOT, SELENOV, SELP, SEPHS2

Column: ADVS-12-e04109-s004.xlsx-Lung-DDA
Genes (13): AVPR2, GPX1, GPX2, GPX3, SELENOH, SELENOI, SELENOK, SELENOM, SELENON, SELENOO, SELENOT, SELENOV, SELP

Column: ADVS-12-e04109-s004.xlsx-Muscle-DDA
Genes (12): AVPR2, GPX1, GPX2, SELENOH, SELENOI, SELENOK, SELENOM, SELENON, SELENOO, SELENOT, SELENOV, SELP

Column: ADVS-12-e04109-s004.xlsx-Pancreas-DDA
Genes (11): AVPR2, GPX1, GPX2, SELENOH, SELENOK, SELENOM, SELENON, SELENOO, SELENOT, SELENOV, SELP

Column: ADVS-12-e04109-s004.xlsx-Stomach-DDA
Genes (13): AVPR2, GPX1, GPX2, SELENOH, SELENOI, SELENOK, SELENOM, SELENON, SELENOO, SELENOS, SELENOT, SELENOV, SELP
